Paper: PMC6814470
Source: Rummagene, which extracts columns of genes from supplementary tables. Genes are given as human symbols even where the study used another organism, and not in the table's order.

Column: OAMJMS-7-2488.nxml--Gene_name
Caption: 0.026 Had a significant difference, and only in CYP1A1 (p = 0.416) is homogeneous (**Table 4**)  Genotype frequencies of genes among cases and controls, and risk of breast cancerCasesCYP2C8CGGGCYP19A1GACYP1A1TCTTCYP1B1GC
Genes (6): CYP1A1 CTSG CYP1B1 CYP2C8 GC CYP19A1
